Paper: PMC4381072
Gene lists read by software from the paper's tables and supplementary files (Rummagene). Names were converted to human gene symbols, whatever the organism studied; row order is not kept.

Column: supp_gkv163_nar-02235-y-2014-File008.pdf-0-Transcript_name
Caption: SUPPLEMENTARY DATA
Genes (18): PHKA1, GAPDH, EIF2AK3, MBNL1, NFIX, LRP8, PAPSS2, KIF13A, CTSA, INSR, PPP3CB, MBNL2, BPGM, APLP2, NCOR2, ECT2, SOS1, DMPK
